Paper: PMC4856025
Gene lists read by software from the paper's tables and supplementary files (Rummagene). Names were converted to human gene symbols, whatever the organism studied; row order is not kept.

Column: v1.xml-Table_1-STAT_protein
Genes (5): STAT1, STAT2, STAT3, STAT4, STAT6
